Paper: PMC6894040
Source: Rummagene, which extracts columns of genes from supplementary tables. Genes are given as human symbols even where the study used another organism, and not in the table's order.

Column: MD-010-C9MD00272C-s001.xlsx-Sheet1-Target
Caption: Click here for additional data file
Genes (26): ABL1, ALK, AR, BCL6, BRD4, BRD9, BTK, CDK8, CDK9, CRABP1, CRBN, EGFR, FKBP1A, FLT3, HDAC6, IRAK4, MAPK13, MDM2, PARP1, PDE4A, PTK2, RIPK2, TACC3, TBK1, TRIM24, VHL
